Gene lists read by software from the paper's tables and supplementary files (Rummagene). Names were converted to human gene symbols, whatever the organism studied; row order is not kept.

Genes (20): TTF2 IQCE CCDC177 FREM2 OBSCN FAT4 CFHR5 RFX6 TSPYL1 NOLC1 CGNL1 EN2 BOC TRIM50 UBR4 TTC33 DNASE2B SFMBT1 HOOK1 PROX2
Column: pgen.1007589.s013.xlsx-ND09-345-Unnamed_1
Caption: on more than one sequencing platform were confirmed in at least one additional platform (**S3 Table**)  Somatic coding mutations identified in canine melanoma discovery cohort*.*Sequencing approaches include next generation sequencing (short-insert whole-genome (SI-WGS), long-insert whole genome (LI-WGS), or mRNA-Seq) and Sanger sequencing. **Sanger validation uninformative n/a = <4 reads detected at this locus; ND = no data.(XLSX)  Click here for additional data file

Genes (35): SIMC1 EPAS1 ARID3C TMC3 CRP PAH ZBTB4 PIK3C2A PRSS54 F13B RBM25 PPP2R1B TUBB2B CACTIN RIF1 LRIT1 KCNA4 NAA60 PCDH15 PSMD2 SYCP2 MED1 NCKAP5 CCN2 LAMA2 KIAA1210 ANKRD1 DSCAM CLPTM1L CELSR1 GLB1L SLC9C2 ZBTB18 HRH2 PES1
Column: pgen.1007589.s013.xlsx-ND10-370-Unnamed_1

Genes (34): LRRC56 SCN7A KIT MTM1 HOXD3 RSL1D1 LAMA5 PAPPA2 PDGFC KAT6B CIC KCNK18 ARPP21 ATP8B1 LRFN2 NHSL1 NDUFB11 NGEF BCORL1 FOXO1 TGOLN2 NUTF2 KCTD18 ABCB5 UNC5C H2AC1 TAOK1 FAAP100 FZD10 PLPPR2 PTPRJ LMBRD2 KCNH7 MIPEP
Column: pgen.1007589.s013.xlsx-ND10-376-Unnamed_1

Genes (14): MYO1E SNX8 PBX1 H4C13 NGLY1 TOB2 HRAS TRPC4 ZNF217 PTPRJ ZFP36L2 XPO1 TTC13 AFF4
Column: pgen.1007589.s013.xlsx-ND10-166-Unnamed_1

Genes (14): MLH1 FAT4 CAPN14 LRFN2 TTN PHOSPHO2 GPR156 CSMD3 BUB1 MAN1A2 SMIM24 GADD45B SLC4A5 IFT43
Column: pgen.1007589.s013.xlsx-ND10-361-Unnamed_1

Genes (25): CCDC88A GBX2 POSTN LRRC24 FOXA3 SPHKAP EVL SBNO1 CTNND2 FAT2 BAIAP2 GAB2 RAP1GAP2 KRAS POLB MGAT3 DDX21 ADGRL2 SYCP2L KIF13A ERICH6 RBBP8NL TOP3A GTF3C1 PPP1R2C
Column: pgen.1007589.s013.xlsx-ND10-363-Unnamed_1

Genes (16): ATF6 CRH ASMT SLC27A3 MAP7D3 NRAS OR5C1 BRWD3 DDX39B STIL ENTPD4 SLC4A3 ALDH1B1 FAM114A1 FBXO38 MMP21
Column: pgen.1007589.s013.xlsx-ND10-441-Unnamed_1

Genes (8): KIT PTPRJ GNA11 TP53 KRAS NRAS BAP1 PTEN
Column: pgen.1007589.s014.xlsx-Table_S4-Unnamed_1
Caption: BAP1, GNA11, KIT, KRAS, NRAS, PTEN, PTPRJ, and TP53 as described below and in **S4 Table**  Somatic nsSNVs indentified by targeted Sanger sequencing in canine melanoma.*Predicted Deleterious by PROVEAN (http://provean.jcvi.org/index.php). **Associated germline unavailable; +Annotated using RefSeq- no ENSEMBL available; 1Genomic position based on CanFam2 build.(XLSX)  Click here for additional data file

Paper: PMC6126841
